Gene lists read by software from the paper's tables and supplementary files (Rummagene). Names were converted to human gene symbols, whatever the organism studied; row order is not kept.

Genes (6): BTLA, CD160, KLRC1, VSIR, TIGIT, CTLA4
Column: fimmu-13-870283.nxml--A
Caption: expression, T cells are exhausted, leading to viral escape from immune monitoring (26, 27). **Table 1**  Summary of immune checkpoint receptors (A) and ligands (B) covered in this reviewLigandPD-L1PD-L2Galectin-9CD112CD155B7-H3LSECtinGalectin-3

Genes (6): PDCD1LG2, PVR, CLEC4G, CD274, CD276, NECTIN2
Column: fimmu-13-870283.nxml--Unnamed_2

Paper: PMC9008255
